Paper: PMC8226233
Gene lists read by software from the paper's tables and supplementary files (Rummagene). Names were converted to human gene symbols, whatever the organism studied; row order is not kept.

Column: Table_1.XLS-IDD-related_miRNA_and_mRNA-IDD-related_KDEGs
Caption: key differentially expressed genes (KDEGs) of these DEMs were summarized and are listed in **Supplementary Table 1**  Click here for additional data file
Genes (76): SIRT1, GAS1, ACAN, RUNX2, NOTCH1, BMP2, BAX, GSK3B, SMAD3, HOXD10, COL1A1, MMP1, SOX4, CDKN1B, MMP13, BAK1, CUL4A, TP53INP1, BTRC, TRAF6, MAPK3, FGFR3, TCF7L2, MMP16, SOX9, ADAM17, TRPS1, IL5RA, IRAK1, GDF5, PTEN, CASP3, MAP3K9, MMP9, BCL9, MMP2, JUND, SFRP1, ADAMTS5, XIAP, ESR1, MYD88, ANKH, TNFSF10, CUL4B, HMGB1, HIF1A, TLR4, CREB1, IGFBP5, TSHZ3, TXNIP, SMAD4, FGF14, ARID2, FOXO3, MMP3, ATG5, CEMIP, MMP14, CCND1, PDCD4, IGF1R, LEF1, BCL2, TIMP3, IL6, LRP1, ATG7, EEF2, SAA1, HDAC4, FADD, MAPK1, FOXO1, ERBB2
